Paper: PMC12132226 (part 5 of 10)
Gene lists read by software from the paper's tables and supplementary files (Rummagene). Names were converted to human gene symbols, whatever the organism studied; row order is not kept.

Column: media-1.xlsx-Cl_2_1-symbol
Genes (1789): A2ML1, AARS1, ABCA1, ABCB4, ABCC1, ABCC2, ABCE1, ABCG2, ABHD18, ABLIM1, ACAA2, ACAD9, ACADL, ACADS, ACADVL, ACAT1, ACE, ACSL3, ACSL4, ACSS2, ACSS3, ACTB, ACTG1, ACTN1, ACTN2, ACTR10, ACTR2, ACTR3, ADA, ADAM10, ADAM23, ADARB2, ADCY9, ADD1, ADH5, ADRB2, ADSL, AFDN, AFG1L, AFG3L2, AGAP1, AGAP3, AGBL2, AGO1, AGO2, AGO3, AHCY, AHCYL2, AK1, AK2, AK5, AK7, AK9, AKAP17A, ALDH2, ALDH3B1, ALDH6A1, ALG1, ALKBH3, AMT, ANAPC4, ANK2, ANK3, ANKRD17, ANKRD44, ANKRD60, ANOS1, AP1M1, AP1S2, AP2A2, AP2M1, AP3B2, AP3D1, APAF1, APBA1, APEH, API5, APMAP, APP, AQP4, AQR, ARCN1, ARF1, ARF5, ARFGAP2, ARFGEF2, ARHGAP15, ARHGAP21, ARHGAP8, ARHGDIA, ARIH2, ARL16, ARL8B, ARMC2, ARMC3, ARPC5L, ARPP19, ASF1B, ASH1L, ASL, ASNSD1, ASPSCR1, ATAD1, ATAD3B, ATG3, ATIC, ATP10A, ATP10B, ATP1A1, ATP2B3, ATP5F1A, ATP5F1B, ATP5MC2, ATP5MG, ATP5PO, ATP6V0B, ATP6V0C, ATP6V1A, ATP6V1B2, ATP6V1E1, ATP6V1G2, ATP8A1, ATP9B, B3GLCT, BAK1, BANF1, BAP1, BAZ1B, BBOF1, BBS1, BBS2, BBS5, BBS7, BCHE, BCL2L1, BCL7A, BEST1, BEST2, BHMT, BIRC6, BKGD, BMS1, BPTF, BRAP, BRD3, BRD7, BRF1, BTBD10, BTF3, BTRC, BUD31, C10orf53, C1QTNF3, C1orf50, C2CD3, CA13, CABCOCO1, CACNA1H, CACNA2D2, CACNA2D3, CACNB1, CACTIN, CACYBP, CADPS, CALM2, CALR, CALU, CAMK2D, CAMSAP2, CANX, CAP1, CAPN3, CAPN9, CAPRIN1, CAPSL, CAPZA2, CASK, CASP6, CASP7, CASP8, CASZ1, CATIP, CAV1, CAV3, CBFB, CBL, CBR1, CBX1, CBX3, CC2D1A, CC2D2A, CCAR1, CCDC112, CCDC146, CCDC157, CCDC170, CCDC180, CCDC191, CCDC33, CCDC39, CCDC40, CCDC57, CCDC63, CCDC66, CCDC77, CCDC81, CCDC83, CCDC88A, CCDC93, CCN2, CCNG2, CCNK, CCNL1, CCNQ, CCNT2, CCNY, CCT2, CCT4, CCT5, CCT6A, CCT7, CD151, CD63, CD9, CDC37, CDC42, CDC42BPA, CDC50A, CDC5L, CDIP1, CDK11B, CDK12, CDK18, CDK5R1, CDKL1, CDV3, CELF2, CELF5, CELSR1, CEP104, CEP112, CEP120, CEP128, CEP131, CEP135, CEP162, CEP290, CEP43, CEP78, CEP83, CEP89, CEP95, CERK, CERS2, CETN1, CETN3, CFAP100, CFAP107, CFAP126, CFAP157, CFAP161, CFAP184, CFAP20, CFAP206, CFAP210, CFAP251, CFAP263, CFAP276, CFAP298, CFAP43, CFAP44, CFAP45, CFAP46, CFAP52, CFAP53, CFAP54, CFAP57, CFAP58, CFAP61, CFAP65, CFAP69, CFAP70, CFAP77, CFAP91, CFAP95, CFAP96, CFDP1, CFL1, CHAC1, CHAT, CHD2, CHD4, CHD6, CHD9, CHERP, CHL1, CHMP2A, CHMP3, CHMP4A, CHMP5, CHORDC1, CHRNA3, CHRNA4, CHRNA9, CIMAP1A, CIMAP2, CIMIP1, CIMIP7, CISD2, CKAP5, CLASRP, CLCA4, CLIC4, CLINT1, CLIP1, CLK2, CLK4, CLPTM1, CLPX, CLSTN1, CLSTN2, CLTA, CLTC, CLUH, CLXN, CNBD2, CNBP, CNGA3, CNNM2, CNOT1, CNOT4, CNOT6, CNOT7, CNP, CNTN2, CNTRL, COA6, COASY, COG5, COL11A1, COL11A2, COL24A1, COL4A1, COL5A2, COPA, COPB1, COPB2, COPS2, COPS3, COPS6, COPS7B, COPZ1, COQ2, COQ5, CORO1C, COTL1, COX4I2, COX5A, CPE, CPLX1, CPNE5, CPNE9, CPOX, CPPED1, CPSF3, CREB3L1, CREBBP, CRKL, CROCC, CRYL1, CS, CSDE1, CSK, CSNK1A1, CSNK2A1, CSNK2B, CSTF2, CTNNB1, CTNNBL1, CTPS1, CTR9, CTSD, CTTN, CUL1, CUX1, CWC15, CXorf58, CYB5A, CYC1, CYCS, CYFIP2, CYLD, DAB2IP, DAD1, DAGLB, DAPK1, DAXX, DAZAP1, DBI, DBNL, DCC, DCDC1, DCDC2, DCP1A, DCTN1, DDOST, DDX1, DDX17, DDX21, DDX23, DDX39B, DDX3X, DDX4, DDX46, DDX5, DDX6, DENND5B, DESI2, DGKQ, DHX38, DHX58, DHX8, DHX9, DICER1, DIP2A, DIP2C, DIRAS2, DLAT, DLD, DLG2, DLL1, DMD, DMXL1, DNA2, DNAAF1, DNAAF11, DNAAF3, DNAAF4, DNAH1, DNAH10, DNAH2, DNAH3, DNAH5, DNAH6, DNAH7, DNAH9, DNAI1, DNAI2, DNAI3, DNAI4, DNAJA1, DNAJA3, DNAJA4, DNAJB13, DNAJC1, DNAJC11, DNAJC2, DNAJC25, DNAJC3, DNAJC7, DNAJC8, DNAL1, DNAL4, DNALI1, DNLZ, DNM1, DOC2B, DOCK1, DOCK9, DOHH, DOT1L, DPP3, DPP6, DPY30, DPYSL2, DPYSL3, DPYSL5, DRC1, DRC10, DRC11, DRC2, DRC3, DRC4, DRC7, DRC9, DSCAM, DST, DTHD1, DTNA, DTYMK, DUS2, DUSP10, DUSP14, DUSP6, DVL2, DYM, DYNC1H1, DYNC1I1, DYNC2H1, DYNC2I1, DYNLL1, DYNLRB2, DYNLT1, DYNLT2B, DYNLT4, DYNLT5, DYRK1A, DYSF, DZANK1, E2F4, ECE2, ECT2L, EDC4, EDF1, EEF1A1, EEF1B2, EEF1G, EFCAB5, EFCAB6, EFHC1, EFHC2, EGFLAM, EGR1, EIF1AX, EIF1B, EIF2S3, EIF3A, EIF3B, EIF3C, EIF3D, EIF3E, EIF3F, EIF3H, EIF3I, EIF3K, EIF3M, EIF4A3, EIF4E1B, EIF4G1, EIF4G2, EIF4G3, EIF4H, EIF5, EIF5A, EIF5AL1, EIF5B, ELAPOR2, ELMO2, ELMOD3, ELOVL3, EMC1, EMC10, EMC3, EMC7, EML1, EML6, ENKD1, ENKUR, ENO1, ENPP4, ENPP6, ENTPD1, ENY2, EPB41, EPB41L2, EPB41L3, EPC1, EPN2, EPRS1, EPS15L1, ERBB4, ERC1, ERH, ERICH6, ERLEC1, ERLIN2, ERP29, ESD, ETF1, ETFB, EWSR1, EXD2, EXO1, EXOC1, EXOC3, EXOSC7, FABP3, FABP7, FAF1, FAF2, FAM120B, FAM135A, FAM221A, FAM227B, FAM32A, FAM47E, FAM81A, FANK1, FARS2, FAT1, FAU, FAXDC2, FBN2, FBXW11, FERMT2, FEZ1, FGFR1OP2, FGFR4, FGFRL1, FHAD1, FHIP1A, FKBP15, FKBP1B, FKBP2, FKBP4, FKBP8, FLACC1, FLI1, FLOT1, FLOT2, FMNL2, FMR1, FNBP1L, FNDC3A, FRYL, FSCN1, FSIP1, FTCD, FTH1, FTSJ3, FXR2, FYN, FZD4, FZD5, GABARAP, GABRB3, GABRG3, GANAB, GAPDH, GAR1, GART, GATM, GCC1, GCC2, GCLM, GCN1, GDI1, GFM1, GFPT2, GGT1, GHITM, GK, GLG1, GLIPR1, GLIPR1L1, GLIPR2, GLRA2, GLRA3, GLUD1, GLUL, GMIP, GNA13, GNAL, GNAO1, GNAQ, GNAS, GNB4, GNG12, GNG7, GOT1, GOT2, GPATCH1, GPATCH4, GPC4, GPC6, GPCPD1, GPD1, GPI, GPR107, GPR158, GPX4, GRAMD1A, GRIA1, GRIK2, GRIK3, GRIN1, GRIN3A, GRK6, GRPEL1, GSTM4, GTF2A2, GTF2B, GTF3C5, GTPBP1, GTPBP4, GYG2, H2AC1, H2AC20, H3-3A, H4C1, HACD2, HADHA, HCN1, HDAC2, HDLBP, HEATR5B, HECTD1, HELZ, HELZ2, HERC2, HERPUD1, HEXB, HINFP, HIP1, HK2, HM13, HMBS, HMCN1, HMG20A, HMGB1, HMGB2, HNRNPA2B1, HNRNPD, HNRNPDL, HNRNPF, HNRNPL, HNRNPUL1, HPCAL1, HPGDS, HSBP1, HSD17B10, HSF1, HSP90AA1, HSP90B1, HSPA4L, HSPA5, HSPA8, HSPA9, HSPD1, HSPE1, HSPG2, HTR1A, HTT, HUWE1, HYDIN, HYPK, IDH2, IFT122, IFT140, IFT172, IFT20, IFT56, IFT57, IFT74, IFT81, IGFALS, IKBKE, ILK, ILKAP, IMPDH1, INO80, INPP5A, INPP5F, INSR, INTS6L, IPO5, IPO7, IQCH, IQUB, ISCU, ITGA5, ITGA8, ITGB1, ITSN1, IVNS1ABP, IWS1, KARS1, KAT2B, KAT5, KCNAB2, KCNH7, KCNH8, KCNMA1, KDELR2, KDM1A, KDM1B, KDM2B, KDM3A, KDM5D, KDM6A, KHDRBS2, KHNYN, KHSRP, KIAA0513, KIF15, KIF17, KIF19, KIF1A, KIF1B, KIF26A, KIF27, KIF2A, KIF3A, KIF3B, KIF5B, KIF6, KIRREL3, KLC2, KLKB1, KMT2C, KMT5A, KPNA4, KRR1, KRTCAP2, L2HGDH, LAMA1, LARP1, LARP1B, LARS1, LASP1, LBR, LCMT2, LEMD3, LENG8, LETM1, LHPP, LIMS1, LIN54, LIN7B, LIN9, LMF2, LMNA, LONP1, LOXHD1, LRBA, LRGUK, LRP4, LRRC27, LRRC45, LRRC47, LRRC56, LRRC59, LRRC71, LRRCC1, LRRFIP2, LRWD1, LSM1, LSM14A, LTA4H, LTN1, LUC7L, LUC7L3, LYPLA1, LZIC, LZTFL1, MACF1, MACO1, MADD, MAEA, MAGOHB, MAN2A1, MAN2C1, MANF, MAP3K11, MAP3K12, MAP3K2, MAP3K3, MAP3K4, MAP3K5, MAP3K7, MAP4K5, MAPK10, MAPK11, MAPK15, MAPKBP1, MAPRE1, MARCHF5, MARK2, MARK3, MAT2A, MBD3, MBLAC1, MCC, MCEE, MCM5, MCM6, MDH1, MDH2, MDN1, ME1, MEIG1, MEIS2, METAP2, METTL14, METTL25, MFAP1, MFN1, MFN2, MFSD6, MGST3, MIB1, MICOS10, MIEN1, MIF, MIIP, MIMS1, MINDY4, MKS1, MLF1, MLX, MNAT1, MNS1, MORC2, MORF4L1, MORN1, MORN3, MORN5, MOV10L1, MPDZ, MPP2, MPPED1, MRAS, MRC1, MRC2, MROH1, MRPL12, MRPS16, MRPS25, MRPS35, MRPS5, MRPS9, MSH4, MSI1, MSI2, MSN, MSX1, MT-CO1, MT-CO2, MT-ND2, MT-ND4, MT-ND5, MTA3, MTHFD1, MTRFR, MTSS2, MVP, MYCBP, MYCBP2, MYCBPAP, MYEF2, MYG1, MYH11, MYL1, MYL12B, MYL6B, MYL9, MYO15A, MYO1E, MYO6, MYO7A, MYOF, NAA15, NAA20, NAA40, NACA, NADSYN1, NALCN, NAP1L1, NAPEPLD, NARS1, NAV2, NCAM1, NCAPD2, NCAPH, NCLN, NCOA5, NCOR1, NCSTN, NDRG1, NDUFA12, NDUFA13, NDUFA8, NDUFA9, NDUFAF3, NDUFB5, NDUFB8, NDUFB9, NDUFS1, NDUFS4, NDUFS5, NDUFV1, NEDD8, NEK1, NEK11, NEK7, NEK8, NEMF, NEO1, NF1, NFAT5, NFIX, NFX1, NICN1, NIPBL, NIPSNAP1, NISCH, NKX2-2, NKX2-4, NME1, NME2, NME8, NNT, NOMO2, NOP10, NOP56, NOSTRIN, NOTCH2, NPEPPS, NPHP1, NPR1, NPR2, NRBP2, NRXN1, NSA2, NSD1, NSF, NTAN1, NTMT1, NUB1, NUBP2, NUCB1, NUCLEOLIN, NUDC, NUDCD1, NUDCD3, NUDT18, NUDT9, NUP205, NUP210, NUP50, NVL, ODAD2, ODAD3, ODAD4, ODC1, OFD1, OGDHL, OGT, OLA1, OMA1, ONECUT1, OPLAH, OSBP2, OSBPL2, OSBPL9, OTOF, OXA1L, OXCT1, P2RX4, P4HB, PA2G4, PABPC4, PACRG, PAK1, PAK3, PAN3, PAPSS2, PARP2, PARP3, PARVB, PBRM1, PBX3, PCCA, PCCB, PCDH1, PCDH11X, PCDH11Y, PCDH9, PCDHB10, PCK1, PCK2, PCSK1, PCSK2, PDCD11, PDCD4, PDE2A, PDE8A, PDIA3, PDIA5, PDS5B, PELI2, PELO, PFDN2, PFDN4, PFDN6, PGBD3, PGD, PGK1, PGLYRP2, PGM1, PGM2, PGRMC2, PHACTR4, PHB1, PHF7, PHKB, PHTF2, PI16, PI4KA, PIBF1, PICK1, PIGP, PIGT, PIK3C3, PIK3R1, PIM1, PITPNA, PIWIL1, PKD1L2, PKD2, PKD2L1, PKM, PKN2, PLAC8L1, PLCB4, PLCE1, PLCXD3, PLEKHM3, PLK1, PNKP, PNN, PNPLA7, POGK, POLA1, POLG, POLH, POLR2A, POLR2B, POLR2K, POLRMT, POMGNT1, POR, PPAT, PPEF1, PPFIA1, PPFIA2, PPFIBP1, PPIB, PPIG, PPM1A, PPP1CA, PPP1R12B, PPP2CA, PPP2R1A, PPP2R2A, PPP3R1, PPP4R3A, PRDX2, PRDX3, PRDX5, PRELID3B, PRKAB2, PRKACA, PRKAR1B, PRKAR2A, PRKCA, PRKCI, PRKCSH, PRKDC, PRMT1, PRMT8, PRP4K, PRPF19, PRPF38A, PRPF38B, PRPF6, PRPF8, PRSS12, PRXL2B, PSD3, PSENEN, PSMA4, PSMB1, PSMB4, PSMB7, PSMC4, PSMC5, PSMD1, PSMD12, PSMD13, PSMD14, PSMD3, PSMD4, PTBP1, PTK7, PTPN23, PTPN4, PTPRN2, PTPRS, PTRH2, PURA, PYGM, QDPR, QKI, QPRT, RAB11A, RAB11FIP3, RAB1A, RAB28, RAB2A, RAB39B, RAB3C, RAB4A, RAB5A, RAB7A, RAB8A, RABGAP1L, RAC1, RAC2, RACK1, RAD23A, RAD50, RAD54L2, RAF1, RALA, RALGAPA1, RAN, RANBP10, RAP1B, RAPGEF4, RARS1, RASGRF1, RASSF1, RASSF8, RBBP5, RBBP6, RBBP7, RBCK1, RBM10, RBM18, RBM22, RBM24, RBM25, RBM39, RBM4, RBM8A, RBPMS, RBSN, RBX1, RCBTB2, RCC1, RCN1, RCN2, RECQL, RECQL5, RERE, REV1, RGS5, RHOA, RIBC2, RIC1, RIGI, RIIAD1, RILPL1, RIMS2, RIPOR2, RMDN1, RMND1, RNASEH1, RNF123, RNF217, RNF31, RNF40, ROPN1L, ROR1, RPGRIP1L, RPL11, RPL12, RPL13, RPL13A, RPL17, RPL18, RPL18A, RPL19, RPL21, RPL22, RPL23, RPL23A, RPL24, RPL26, RPL27, RPL27A, RPL28, RPL29, RPL3, RPL30, RPL31, RPL32, RPL35A, RPL36, RPL36A, RPL37A, RPL38, RPL39, RPL5, RPL6, RPL7, RPL7A, RPL8, RPL9, RPLP0, RPLP1, RPLP2, RPN1, RPN2, RPS10, RPS11, RPS12, RPS13, RPS14, RPS15, RPS15A, RPS16, RPS17, RPS19, RPS2, RPS20, RPS21, RPS23, RPS25, RPS28, RPS3, RPS3A, RPS4Y1, RPS5, RPS6KB2, RPS7, RPS8, RPS9, RPSA, RRM1, RRS1, RSBN1L, RSPH1, RSPH10B2, RSPH14, RSPH3, RSPH4A, RSPH6A, RSPH9, RSRC2, RTF1, RTN1, RUNDC1, RUSF1, RUVBL1, RUVBL2, RYK, RYR2, SAP18, SAR1A, SARAF, SARNP, SART1, SART3, SAXO1, SAXO2, SAXO4, SBF2, SCAP, SCAPER, SCGN, SCLT1, SCNN1A, SCO1, SCYL2, SDAD1, SDCBP, SDHA, SDHB, SDHC, SDHD, SDSL, SEC11C, SEC13, SEC24C, SEC31A, SEC61B, SEC61G, SEL1L, SEL1L3, SELENOF, SELENOT, SELENOW, SEPHS1, SEPTIN11, SEPTIN4, SEPTIN7, SERP2, SET, SETD2, SETMAR, SF1, SF3A1, SF3A2, SF3A3, SF3B1, SF3B2, SF3B3, SF3B5, SF3B6, SFSWAP, SGSM1, SGTB, SHANK2, SHANK3, SIDT1, SIM1, SIN3A, SKI, SKP1, SLC12A5, SLC12A9, SLC15A2, SLC16A12, SLC20A1, SLC25A12, SLC25A30, SLC2A3, SLC30A2, SLC30A9, SLC35E1, SLC38A11, SLC39A7, SLC40A1, SLC46A3, SLC4A10, SLC4A11, SLC5A7, SLC60A1, SLC6A5, SLC9B2, SLMAP, SLU7, SMAD3, SMARCA1, SMARCA4, SMARCA5, SMARCAD1, SMARCB1, SMARCC2, SMARCD1, SMC1A, SMC3, SMC4, SMDT1, SMG6, SMIM14, SMYD1, SMYD5, SNAP25, SND1, SNRNP200, SNRNP70, SNRPB, SNRPC, SNRPD2, SNRPD3, SNRPF, SNTB1, SNW1, SNX2, SNX27, SNX32, SNX4, SOAT1, SOD2, SORT1, SOX2, SPAG1, SPAG16, SPAG17, SPAG8, SPAST, SPATA6, SPCS1, SPCS2, SPCS3, SPEF2, SPEN, SPG7, SPMIP5, SPON1, SPR, SPTAN1, SPTBN1, SPTLC1, SRCAP, SRGAP1, SRGAP3, SRP68, SRP72, SRPK3, SRPRA, SRPRB, SRRT, SRSF1, SRSF10, SRSF4, SRSF6, SSNA1, SSR1, SSR2, SSR3, SSRP1, ST13, STIM1, STIP1, STK10, STK3, STK36, STK38L, STK4, STOM, STOML3, STRIP1, STRN, STT3A, STUM, STXBP1, STXBP2, STXBP5, SUCLA2, SUGP1, SUGT1, SUPT16H, SUPT5H, SUPT6H, SUZ12, SYAP1, SYDE2, SYK, SYMPK, SYN2, SYNE1, SYNGR2, SYP, SYT1, SYT11, SYT14, SYT17, SYT9, TAF1, TAGLN3, TAOK1, TAOK2, TARDBP, TBC1D10B, TBC1D13, TBC1D15, TBC1D30, TBC1D31, TBCA, TCHP, TCP1, TDRKH, TECR, TEKT1, TEKT2, TEKT3, TEKT4, TENM2, TENT4A, TENT5D, TEP1, TEX2, TEX9, TH, THOC1, THOC2, TIA1, TIGD1, TIGD6, TIMCC, TKT, TLE3, TLN1, TM2D1, TM2D2, TM9SF4, TMBIM1, TMED10, TMED4, TMED7, TMEM107, TMEM129, TMEM131, TMEM138, TMEM14C, TMEM167A, TMEM184C, TMEM222, TMEM258, TMEM35A, TMEM50B, TMPRSS2, TMPRSS9, TNFAIP8, TNIK, TOB2, TOGARAM1, TOMM20, TOMM40, TOMM70, TOP1, TOP2A, TP63, TPD52L2, TPGS1, TPI1, TPM1, TPM3, TPR, TPRG1, TPT1, TRA2A, TRA2B, TRAF3, TRAF4, TRAF5, TRAF6, TRAM1, TRAP1, TRAPPC11, TRHDE, TRIM9, TRIO, TRIP11, TRIP12, TRMT1L, TRPA1, TRPC6, TRPM2, TRPM3, TRPT1, TSFM, TSGA10, TSNAXIP1, TSPAN11, TSPAN17, TSPAN9, TSPOAP1, TSTD1, TTBK1, TTC21B, TTC29, TTC38, TTC6, TTC7B, TTLL7, TTLL8, TTLL9, TTN, TUBA1A, TUBA1C, TUBB4B, TUBD1, TUFM, TUSC3, TUT7, TWF1, TXLNA, TXN, TXNDC11, TXNDC9, TXNRD1, TXNRD2, U2AF2, U2SURP, UBA1, UBA52, UBAC1, UBB, UBE2B, UBE2D2, UBE2G1, UBE2G2, UBE2I, UBE2L3, UBE2M, UBE2N, UBE2V1, UBE2Z, UBL5, UBR2, UBR3, UBR4, UBR5, UBXN4, UCHL3, UCHL5, UFC1, UNC13B, UNC50, UNC5B, UNC80, UNG, UPF3B, UQCC1, UQCRC1, UQCRFS1, UQCRQ, USP14, USP2, USP3, USP5, USP6NL, USP7, UTP14A, VAPA, VBP1, VCP, VDAC1, VDAC2, VMP1, VPS13C, VPS13D, VPS28, VPS29, VPS35, VPS45, VPS4A, VWA3A, VWA3B, VWA5A, WAPL, WASL, WDFY3, WDR19, WDR46, WDR47, WDR49, WDR70, WDR81, WDR83OS, WDR86, WNK1, WWOX, XBP1, XIRP2, XPA, XRCC5, XRN1, XRN2, XRRA1, YBX2, YBX3, YIF1B, YIPF3, YME1L1, YPEL5, YTHDC1, YTHDF2, YWHAE, YWHAZ, ZBED8, ZC2HC1A, ZC3H12C, ZCWPW1, ZDHHC2, ZDHHC3, ZFAND5, ZFR, ZGPAT, ZMPSTE24, ZMYM2, ZMYND11, ZNF207, ZNF226, ZNF333, ZNF346, ZNF816, ZNF878, ZNFX1, ZNRD2, ZRANB1, ZRANB2, ZRSR2, ZYG11B
